Gene lists read by software from the paper's tables and supplementary files (Rummagene). Names were converted to human gene symbols, whatever the organism studied; row order is not kept.

Genes (7): IL4, IL1A, IL3, IL2, IL6, IL5, IL7
Column: 12284_2020_Article_391.nxml--ILs; 12284_2020_Article_391.nxml--Unnamed_0
Caption: (reproductive stage) at two locations of IRRI Hyderabad and IIRR Rajendranagar during WS2018 (Table **5**)  Screening of introgression lines under reproductive stage drought stress (WS2018)ControlaIL1IL2IL3IL4IL5IL6IL7Swarna + droughtSwarnaCD at 95%

Paper: PMC7260318
